Paper: PMC10893878
Source: Rummagene, which extracts columns of genes from supplementary tables. Genes are given as human symbols even where the study used another organism, and not in the table's order.

Column: dddt-18-475.nxml-Table_1-Ligands
Genes (5): SRC, ESR1, EGFR, PGR, PPARG
